Gene lists read by software from the paper's tables and supplementary files (Rummagene). Names were converted to human gene symbols, whatever the organism studied; row order is not kept.

Genes (7): C12orf57, C2, C3, C4A, C6, C7, C9
Column: CHEM-32-e03417-s001.pdf-3-F17

Paper: PMC12865140
